Paper: PMC5355253
Gene lists read by software from the paper's tables and supplementary files (Rummagene). Names were converted to human gene symbols, whatever the organism studied; row order is not kept.

Column: oncotarget-08-11144.nxml--Unnamed_0
Caption: Multivariate Cox regression was performed to investigate whether CD1**3**  Multivariate Cox-regression analysis for HOX genes and CD133CD133HOXA5HOXA7HOXA10HOXC4HOXC6
Genes (6): HOXA7 HOXA5 OCA2 HOXC6 HOXA10 HOXC4

Column: oncotarget-08-11144.nxml--Factor
Caption: Multivariate Cox regression was performed to investigate whether CD1**3**  Multivariate Cox-regression analysis for HOX genes and CD133CD133HOXA5HOXA7HOXA10HOXC4HOXC6
Genes (6): HOXA7 HOXA10 HOXC4 HOXA5 HOXC6 PROM1
